Source: Rummagene, which extracts columns of genes from supplementary tables. Genes are given as human symbols even where the study used another organism, and not in the table's order.

Genes (17): ALK, NOTCH1, ERBB4, EGFR, BRAF, PIK3CA, NRAS, KRAS, AKT1, SMAD4, PTEN, STK11, ERBB2, MAP2K1, CTNNB1, TP53, FBXW7
Column: jclinpath-2015-203403.nxml--Gene
Caption: (15.3%) samples. Number and percentage of mutated cases of each gene are reported in **table 2**  Number and percentage of cases of each gene sequenced by the Ion Torrent AmpliSeq Colon and Lung Cancer PanelKRASTP53PIK3CABRAFFBXW7NRASPTENSMAD4EGFRCTNNB1AKT1STK11ERBB4ERBB2NOTCH1ALKMAP2K1

Paper: PMC5036215
